Paper: PMC8356560
Gene lists read by software from the paper's tables and supplementary files (Rummagene). Names were converted to human gene symbols, whatever the organism studied; row order is not kept.

Column: fphar-12-709856.nxml--Protein
Caption: computed as follows:p =((a+b)a) ∗((c+d)c) (N(a+c))with the values as represented in the below contingency **Table 1**  Top 10 host proteins, pathways and GO processes associated with SARS-CoV-2 infectionACE2CDSNTMPRSS2DPP4ANPEPCD8AIFNGCLEC4MCTSLIL6
Genes (10): DPP4, ANPEP, ACE2, IFNG, CDSN, CLEC4M, CD8A, CTSL, IL6, TMPRSS2
